Paper: PMC3033519
Gene lists read by software from the paper's tables and supplementary files (Rummagene). Names were converted to human gene symbols, whatever the organism studied; row order is not kept.

Column: pim0032-0710.nxml--Unnamed_0
Caption: IL-5 and IFN-γ, while the most frequently detected cytokines were IL-13, IL-4 and IL-21 (**Table 2**)  Number of people with detectable cytokine levels antigens divided by schistosome infection status. For each cytokine the number of people with detectable levels was compared between egg-negative and egg-positive people by a chi-squared (c2) test. Significant differences are denoted in boldCytokineIFN-gammaIL-2IL-4IL-5IL-10IL-13IL-17IL-21IL-23
Genes (7): IFNG, IL10, IL13, IL17A, IL2, IL4, IL5
